Gene lists read by software from the paper's tables and supplementary files (Rummagene). Names were converted to human gene symbols, whatever the organism studied; row order is not kept.

Genes (5): PTPRC, CD34, ITGB1, CD44, THY1
Column: pharmaceutics-14-01322.nxml--Target
Caption: CA, USA, Cat. no.: sc-1178 primary antibodies in 1% bovine serum for 30 min. (**Table 1**)  Identity, sources, and working dilution of antibodies used in immunophenotyping studiesCD90CD105CD29CD44CD45CD34

Paper: PMC9319609
